Paper: PMC10637055
Gene lists read by software from the paper's tables and supplementary files (Rummagene). Names were converted to human gene symbols, whatever the organism studied; row order is not kept.

Column: CAS-114-4388-s001.docx-0-Table_S1_Primer_sequences_for_qRT-PCR
Caption: The gene‐specific primers used for TB Green (Takara Bio Inc.) are detailed in Table **S1**  Appendix S2  Click here for additional data file
Genes (6): ACTB BAD BAX BCL2 BCL2L1 BCL2L11
